Gene lists read by software from the paper's tables and supplementary files (Rummagene). Names were converted to human gene symbols, whatever the organism studied; row order is not kept.

Genes (5): ACKR2, DIO2, DIO3, FUT1, MAB21L3
Column: main.nxml--Time_scales

Paper: PMC10080144
